Paper: PMC13574932
Source: Rummagene, which extracts columns of genes from supplementary tables. Genes are given as human symbols even where the study used another organism, and not in the table's order.

Column: Data_Sheet_2.DOCX-4-Table_S5_Factors_related_to_inflammatory_response_in_mice_infected_with_CRAB110ΔabaI_CRAB110_and_the_control_group
Genes (12): CCL24, CCL4, CCRL2, CXCL1, CXCL2, CXCL3, IL10, IL17A, IL17F, IL6, TNF, TNFAIP3
